Paper: PMC9780501
Source: Rummagene, which extracts columns of genes from supplementary tables. Genes are given as human symbols even where the study used another organism, and not in the table's order.

Column: fgene-13-1007337.pdf-4-MCC
Genes (9): CXCL1, CXCL8, EGR1, FOS, IL1B, IL6, JUN, MMP9, PTGS2

Column: fgene-13-1007337.pdf-4-MNC; fgene-13-1007337.pdf-4-EPC; fgene-13-1007337.pdf-4-Degree; fgene-13-1007337.pdf-4-Closeness
Genes (9): CXCL8, EGR1, FOS, IL1B, IL6, JUN, MMP9, MYC, PTGS2

Column: fgene-13-1007337.pdf-4-BottleNeck
Genes (9): CXCL1, IER3, IL6, JUN, MMP9, MYC, PTGS2, SERPINE1, TNFAIP6

Column: fgene-13-1007337.pdf-4-Radiality
Genes (9): CXCL1, CXCL8, FOS, IL1B, IL6, JUN, MMP9, MYC, PTGS2
